Gene lists read by software from the paper's tables and supplementary files (Rummagene). Names were converted to human gene symbols, whatever the organism studied; row order is not kept.

Genes (30): ABCB1, ADAMTS9, ADAMTSL2, AGPAT5, ARAP3, AXIN2, B4GALT6, BCAS3, BMPR2, BOC, CCND2, CD44, ELOVL2, ETS1, FZD3, FZD4, H2AC6, H4C8, HEY2, PDGFD, PIK3R3, PODXL, RALB, RAPGEF4, RNF146, SLIT3, TCF4, TEK, THSD7B, TRPC4
Column: 12935_2022_Article_2606.nxml--Gene
Caption: miRNAs that correlated negatively with mRNAs were discovered in each pathway as follows [9]: 1**3**  The result of correlation analysis. Only values with a correlation coefficient < − 0.1 and P-value < 0.05 were indicatedABCB1ADAMTS9ADAMTSL2AXIN2B4GALT6BCAS3BMPR2BOCCCND2ELOVL2ETS1FZD3HEY2HIST1H2ACHIST1H4HPIK3R3PODXLRNF146TEKTHSD7B

Genes (20): ABCB1, ADAMTS9, ADAMTSL2, AXIN2, B4GALT6, BCAS3, BMPR2, BOC, CCND2, ELOVL2, ETS1, FZD3, H2AC6, H4C8, HEY2, PIK3R3, PODXL, RNF146, TEK, THSD7B
Column: 12935_2022_Article_2606.nxml--Gene_symbol

Genes (6): BMPR2, BOC, FZD3, PIK3R3, SLIT3, TRPC4
Column: 12935_2022_2606_MOESM3_ESM.xlsx-Supplementary_Table_1-Unnamed_0
Caption: miRNAs that correlated negatively with mRNAs were discovered in each pathway as follows [9]: 1**3**  Additional file 3: Table S1. The results of Tarbase

Genes (5): AXIN2, FZD3, FZD4, HEY2, PIK3R3
Column: 12935_2022_2606_MOESM3_ESM.xlsx-Breast_cancer_human-Unnamed_0
Caption: miRNAs that correlated negatively with mRNAs were discovered in each pathway as follows [9]: 1**3**  Additional file 3: Table S1. The results of Tarbase

Genes (5): BCAS3, BOC, ELOVL2, FZD4, PODXL
Column: 12935_2022_2606_MOESM3_ESM.xlsx-Ectoderm_differentiation-Unnamed_0
Caption: miRNAs that correlated negatively with mRNAs were discovered in each pathway as follows [9]: 1**3**  Additional file 3: Table S1. The results of Tarbase

Genes (5): ABCB1, AXIN2, FZD3, FZD4, PIK3R3
Column: 12935_2022_2606_MOESM3_ESM.xlsx-Gastric_cancer_human-Unnamed_0
Caption: miRNAs that correlated negatively with mRNAs were discovered in each pathway as follows [9]: 1**3**  Additional file 3: Table S1. The results of Tarbase

Genes (5): AXIN2, ETS1, FZD3, HEY2, TCF4
Column: 12935_2022_2606_MOESM3_ESM.xlsx-Neural_crest_differentiation-Unnamed_0
Caption: miRNAs that correlated negatively with mRNAs were discovered in each pathway as follows [9]: 1**3**  Additional file 3: Table S1. The results of Tarbase

Genes (5): AGPAT5, PDGFD, PIK3R3, RALB, RAPGEF4
Column: 12935_2022_2606_MOESM3_ESM.xlsx-Phospholipase_D_signaling_pathw-Unnamed_0
Caption: miRNAs that correlated negatively with mRNAs were discovered in each pathway as follows [9]: 1**3**  Additional file 3: Table S1. The results of Tarbase

Genes (6): ARAP3, PDGFD, PIK3R3, RALB, RAPGEF4, TEK
Column: 12935_2022_2606_MOESM3_ESM.xlsx-Rap1_signalling_pathway_human-Unnamed_0
Caption: miRNAs that correlated negatively with mRNAs were discovered in each pathway as follows [9]: 1**3**  Additional file 3: Table S1. The results of Tarbase

Genes (7): AXIN2, FZD3, FZD4, H2AC6, H4C8, RNF146, TCF4
Column: 12935_2022_2606_MOESM3_ESM.xlsx-Signalling_by_WNT-Unnamed_0
Caption: miRNAs that correlated negatively with mRNAs were discovered in each pathway as follows [9]: 1**3**  Additional file 3: Table S1. The results of Tarbase

Genes (5): FZD4, H2AC6, H4C8, RNF146, TCF4
Column: 12935_2022_2606_MOESM3_ESM.xlsx-Signalling_by_WNT-FZD3
Caption: miRNAs that correlated negatively with mRNAs were discovered in each pathway as follows [9]: 1**3**  Additional file 3: Table S1. The results of Tarbase

Genes (6): AXIN2, BMPR2, FZD3, PIK3R3, SLIT3, TRPC4
Column: 12935_2022_2606_MOESM3_ESM.xlsx-Signalling_pathways_regulating-Unnamed_0
Caption: miRNAs that correlated negatively with mRNAs were discovered in each pathway as follows [9]: 1**3**  Additional file 3: Table S1. The results of Tarbase

Genes (6): AXIN2, FZD4, H2AC6, H4C8, RNF146, TCF4
Column: 12935_2022_2606_MOESM3_ESM.xlsx-TCF_dependent_signalling_in_res-Unnamed_0
Caption: miRNAs that correlated negatively with mRNAs were discovered in each pathway as follows [9]: 1**3**  Additional file 3: Table S1. The results of Tarbase

Genes (5): AXIN2, CCND2, CD44, FZD3, FZD4
Column: 12935_2022_2606_MOESM3_ESM.xlsx-Wnt_signaling_pathway_and_pluri-Unnamed_0
Caption: miRNAs that correlated negatively with mRNAs were discovered in each pathway as follows [9]: 1**3**  Additional file 3: Table S1. The results of Tarbase

Paper: PMC9097102
